Paper: PMC11714195 (part 2 of 3)
Gene lists read by software from the paper's tables and supplementary files (Rummagene). Names were converted to human gene symbols, whatever the organism studied; row order is not kept.

Column: ADVS-12-2402421-s006.xlsx-2a_libDIA_1Kcells-Unnamed_1
Genes (2441): AAK1 AASS AATF ABCA1 ABCC1 ABCC2 ABCC3 ABCC4 ABCF1 ABI1 ABL1 ABL2 ABLIM1 ABLIM3 ABRAXAS1 ACACA ACBD5 ACIN1 ACLY ACSS2 ACTR8 ADAM17 ADAM29 ADAM9 ADAR ADD1 ADD3 ADGRL2 ADIPOR2 ADNP ADSL AEBP2 AFAP1 AFAP1L2 AFDN AFF1 AFF4 AFG2A AGFG1 AGGF1 AGPS AHCTF1 AHCYL2 AHNAK AHNAK2 AIF1L AJUBA AKAP1 AKAP10 AKAP11 AKAP12 AKAP13 AKAP8 AKIRIN1 AKIRIN2 AKR1B1 AKR1B10 AKR1C3 AKT1 AKT1S1 AKT3 ALDOA ALG3 ALKBH5 ALS2 AMER1 AMFR AMOTL2 ANAPC1 ANAPC2 ANAPC4 ANK3 ANKHD1 ANKIB1 ANKLE2 ANKRD11 ANKRD13D ANKRD17 ANKRD27 ANKRD28 ANKRD50 ANKS1A ANKS6 ANLN AP1AR AP3B1 AP3D1 APBA3 APBB2 APC APEH APLF APMAP APOO ARAF ARAP1 ARAP3 AREL1 ARFGAP1 ARFGAP2 ARFGAP3 ARFGEF1 ARFGEF2 ARFGEF3 ARFIP1 ARGLU1 ARHGAP1 ARHGAP11A ARHGAP12 ARHGAP17 ARHGAP21 ARHGAP23 ARHGAP29 ARHGAP32 ARHGAP35 ARHGAP39 ARHGAP5 ARHGDIA ARHGEF1 ARHGEF10 ARHGEF11 ARHGEF12 ARHGEF16 ARHGEF17 ARHGEF18 ARHGEF2 ARHGEF26 ARHGEF28 ARHGEF35 ARHGEF5 ARHGEF7 ARID1A ARID3A ARID4A ARID4B ARK2N ARL6IP4 ARL6IP6 ARMCX3 ARPC1B ARRB1 ASAP1 ASAP2 ASH1L ASH2L ASMTL ASPSCR1 ATAD1 ATAD2 ATAD2B ATAD5 ATF2 ATF7 ATF7IP ATG16L1 ATG2B ATG4B ATG9A ATL2 ATN1 ATP11C ATP13A1 ATP13A3 ATP2B1 ATP2C1 ATP6V0A2 ATP7A ATR ATRIP ATRX ATXN2 ATXN2L BABAM1 BABAM2 BACC1 BAD BAG2 BAG3 BAG6 BAHCC1 BAHD1 BAIAP2 BAIAP2L1 BAIAP2L2 BAP1 BAZ1A BAZ1B BAZ2A BBLN BBX BCAR3 BCKDHA BCL2L13 BCL7B BCL7C BCL9 BCL9L BCLAF1 BCR BET1 BET1L BICD2 BICDL2 BIN1 BIRC6 BLOC1S3 BLOC1S5 BLTP1 BLTP3A BLTP3B BMI1 BMP2K BMPR2 BNIP2 BNIP3L BOD1L1 BOK BORCS5 BORCS6 BORCS8 BPTF BRAF BRAT1 BRCA1 BRD1 BRD2 BRD3 BRD4 BRD7 BRD8 BRD9 BRIP1 BRMS1L BRPF1 BRPF3 BRWD3 BSG BTBD7 BUB1 BUB1B BUD13 BYSL C11orf52 C11orf68 C17orf75 C19orf33 C19orf47 C1orf116 C1orf198 C1orf21 C1orf226 C1orf35 C1orf52 C2CD2 C2CD2L C2CD3 C2CD5 C6orf132 C9orf40 C9orf78 CAAP1 CABIN1 CAD CADM4 CADPS2 CALD1 CAMK2G CAMKK1 CAMKK2 CAMSAP1 CAMSAP2 CAMSAP3 CANX CAP1 CAPRIN1 CAPZA1 CAPZA2 CARD11 CARHSP1 CARMIL1 CASC3 CASKIN2 CASP2 CASP8AP2 CASP9 CAST CAV1 CAV2 CAVIN1 CBLC CBX1 CBX5 CBX8 CC2D1A CCAR2 CCDC120 CCDC14 CCDC186 CCDC6 CCDC61 CCDC86 CCDC88A CCDC9 CCDC9B CCM2 CCNE2 CCNH CCNK CCNL2 CCNT2 CCNY CCNYL1 CCP110 CCPG1 CCSER2 CCT8 CD2AP CD2BP2 CD44 CDAN1 CDC23 CDC25B CDC25C CDC26 CDC27 CDC42BPA CDC42BPB CDC42BPG CDC42EP1 CDC42EP3 CDC42EP4 CDC5L CDCA2 CDCA3 CDCA5 CDCA7L CDCA8 CDCP1 CDK11A CDK12 CDK13 CDK14 CDK17 CDK18 CDK5RAP2 CDR2 CDS1 CDS2 CDV3 CDYL CENPA CENPC CENPF CENPN CENPO CEP131 CEP152 CEP170 CEP170B CEP250 CEP350 CEP41 CEP43 CEP55 CEP57 CEP76 CERT1 CETN2 CFAP97 CFL1 CFL2 CGN CHAF1A CHAF1B CHAMP1 CHAT CHCHD3 CHD1 CHD2 CHD3 CHD4 CHD7 CHD8 CHD9 CHERP CHLSN CHMP2B CHMP3 CHMP7 CHTF18 CHTOP CIAPIN1 CIC CIPC CIRSR CIT CKAP2 CKAP5 CLASP1 CLASP2 CLASRP CLCN2 CLCN7 CLINT1 CLIP1 CLK1 CLK3 CLK4 CLMB CLMN CLN3 CLNS1A CLSPN CLUH CMTM4 CMTR1 CNKSR1 CNNM3 CNNM4 CNOT12 CNOT2 CNOT4 COBL COBLL1 COL17A1 COPA COPB2 COPE COPRS CPAP CPD CPEB4 CPSF1 CPSF2 CPSF6 CPSF7 CRACDL CREB1 CREBBP CRK CRTC1 CRTC2 CRYBG1 CRYBG2 CRYBG3 CSNK1D CSRP1 CSTF2 CSTF2T CTDP1 CTDSPL2 CTIF CTNNB1 CTNND1 CTPS1 CTPS2 CTR9 CTTN CTTNBP2NL CTU2 CUL4A CUL4B CUL9 CUX1 CWC22 CXXC1 CYBRD1 DAB2 DAB2IP DAGLA DAP DARS1 DAXX DBF4 DBN1 DBNL DCAF1 DCAF15 DCAF6 DCAF8 DCBLD1 DCBLD2 DCLK1 DCLRE1C DCP1A DCP1B DCUN1D5 DDB2 DDHD1 DDX10 DDX17 DDX20 DDX21 DDX24 DDX3X DDX41 DDX42 DDX46 DDX47 DDX50 DDX51 DDX54 DDX55 DEK DENND1A DENND4A DENND4C DENR DGAT1 DGCR8 DHCR7 DHX16 DHX30 DHX9 DIAPH1 DIAPH3 DIDO1 DIP2B DKC1 DLG1 DLG3 DLG5 DLGAP4 DLGAP5 DMAP1 DMXL1 DMXL2 DNAAF2 DNAJA1 DNAJB6 DNAJC1 DNAJC19 DNAJC2 DNAJC21 DNAJC5 DNM1L DNMT1 DNPEP DNTTIP2 DOCK10 DOCK5 DOCK7 DOCK9 DOT1L DPF2 DPM1 DSN1 DSP DST DSTN DTD1 DTL DTX3L DUS3L DVL2 DVL3 DYNC1H1 DYNC1I2 DYNC1LI1 DYNC1LI2 DYRK1A E2F8 EAF1 EBAG9 ECT2 EDC4 EEF1AKMT2 EEF1B2 EEF1D EEF2K EEIG1 EFHD2 EFNB1 EFR3A EGFR EHBP1 EHBP1L1 EHD1 EHD2 EHD4 EHMT2 EI24 EIF2A EIF2AK3 EIF2AK4 EIF2S2 EIF3B EIF3D EIF3G EIF3H EIF3J EIF3K EIF4A3 EIF4B EIF4EBP1 EIF4ENIF1 EIF4G1 EIF4G2 EIF4G3 EIF5 EIF5B EIF6 ELAC2 ELAVL1 ELF1 ELF2 ELF3 ELF4 ELFN2 ELK3 ELK4 ELOA ELOVL5 ELSPBP1 EMC4 EMD EML3 EML4 EMSY ENAH ENO1 ENOX2 ENSA ENTR1 EP300 EPB41 EPB41L1 EPB41L2 EPHA1 EPHA2 EPHB2 EPN1 EPN2 EPPK1 EPRS1 EPS15 EPS15L1 EPS8 EPS8L1 EPS8L2 ERBB2 ERBB3 ERBIN ERCC5 ERCC6 ERCC6L ERF ERICH1 ERMAP ERRFI1 ESCO2 ESF1 ESPL1 ESRP1 ESRRA ESS2 ESYT1 ESYT2 ETV3 ETV6 EVA1A EVI5 EXOC1 EXOC6B EXOSC9 EXPH5 EYA4 EZH2 FAF1 FAM110C FAM117A FAM117B FAM120A FAM13A FAM193A FAM234B FAM53B FAM53C FANCE FANCI FARP1 FARP2 FASTKD4 FBN2 FBXL19 FBXO28 FBXO30 FBXO4 FBXW5 FCHO2 FERMT1 FGD1 FGD3 FGD4 FGD6 FHDC1 FHIP1B FHOD1 FHOD3 FILIP1L FIP1L1 FKBP15 FKBP1A FKBP4 FLCN FLI1 FLII FLNA FLNB FLNC FLVCR1 FLYWCH1 FLYWCH2 FMNL2 FNBP1 FNBP1L FNBP4 FNDC3A FNDC3B FNIP1 FOSL1 FOSL2 FOXA1 FOXC1 FOXJ2 FOXJ3 FOXK1 FOXK2 FOXO3 FRMD4B FRMD6 FRYL FTSJ3 FUBP1 FUBP3 FUNDC1 FXR1 FXR2 FYTTD1 G3BP1 GAB1 GAB2 GAK GAPDH GAPVD1 GARIN5B GARRE1 GAS2L1 GATA3 GATAD2A GATAD2B GBF1 GDI2 GEMIN5 GFPT1 GFPT2 GHDC GID8 GIGYF2 GINS2 GIPC1 GIT1 GIT2 GLCCI1 GLE1 GLI4 GLRX3 GMNN GNL1 GOLGA1 GOLGA3 GOLGA4 GOLGB1 GORASP2 GPAT3 GPATCH8 GPBP1L1 GPHN GPI GPN1 GPR39 GPRC5B GPRIN1 GPS1 GRB10 GRHL1 GRHL2 GRIP1 GRSF1 GRWD1 GSE1 GSK3A GSK3B GTF2F1 GTF2I GTF3C1 GTF3C2 GTF3C3 GTF3C4 GTF3C6 GTPBP1 GTSE1 GZF1 H1-2 H1-3 H1-4 H1-5 HACD3 HARS2 HASPIN HAUS6 HCFC1 HDAC1 HDAC2 HDAC4 HDAC7 HDGF HDGFL2 HDLBP HEATR3 HECTD1 HELZ HERC1 HERC2 HEXIM2 HGSNAT HID1 HIRIP3 HIVEP1 HIVEP2 HJURP HLTF HMGA1 HMGA2 HMGXB4 HNRNPA1 HNRNPA2B1 HNRNPA3 HNRNPC HNRNPCL1 HNRNPF HNRNPH1 HNRNPK HNRNPL HNRNPLL HNRNPU HNRNPUL1 HNRNPUL2 HOMER3 HOOK1 HOXA3 HP1BP3 HPS4 HPS5 HRH1 HS1BP3 HSF1 HSP90AA1 HSP90AB1 HSP90B1 HSPA4 HSPB1 HSPH1 HTATSF1 HTT HUWE1 IBTK ICE1 ICE2 IFI16 IFIH1 IFNAR1 IFT38 IFT57 IGF2BP2 IGF2R IKZF2 IL1A IL1RAP ILF3 ILKAP ILRUN INAVA INCENP INF2 INO80B INPP4B INPP5F INPPL1 INTS1 INTS10 INTS12 INTS13 INTS3 IQCC IQGAP1 IQGAP3 IQSEC1 IRAK4 IRF2BP1 IRF2BP2 IRF2BPL IRF6 IRS1 IRS2 ITCH ITGA2 ITGB4 ITPR3 ITPRID2 ITSN1 ITSN2 IVNS1ABP IWS1 JADE3 JARID2 JCAD JDP2 JMJD1C JMY JOSD1 JPH2 JPT1 JPT2 JUN JUNB JUP KANK1 KANK2 KANSL1 KANSL3 KARS1 KAT5 KAT6A KAT7 KATNIP KCMF1 KDF1 KDM1A KDM1B KDM2A KDM2B KDM3A KDM3B KDM4A KDM5A KDM5C KEL KHDC4 KHDRBS1 KHSRP KIAA0319L KIAA0930 KIAA1143 KIAA1217 KIAA1671 KIDINS220 KIF13A KIF13B KIF15 KIF18A KIF18B KIF20A KIF21A KIF22 KIF23 KIF2C KIF3A KIF4A KIF5B KIF7 KIFC1 KIZ KLC1 KLC2 KLC3 KLC4 KLF16 KLF3 KLF4 KLF8 KMT2A KMT2B KMT2C KMT2D KPNA2 KPNA3 KPNA4 KRI1 KRR1 KRT13 KRT18 KRT19 KRT5 KRT6A KRT6C KRT7 KRT8 KRT80 KSR1 KTN1 L3MBTL2 L3MBTL3 LAD1 LAMTOR1 LARP1 LARP1B LARP4 LARP4B LARP6 LARP7 LAS1L LASP1 LATS1 LAYN LCP1 LEMD3 LEO1 LIG1 LIG3 LIMA1 LIMCH1 LIMD1 LIMK1 LIN54 LIN9 LLGL1 LMNA LMNB1 LMNB2 LMO7 LMTK2 LNPK LPCAT2 LPIN1 LPIN2 LPIN3 LPXN LRATD2 LRBA LRCH1 LRCH4 LRRC41 LRRC47 LRRC8A LRRFIP1 LRRFIP2 LRWD1 LSM14A LSR LUC7L2 LUZP1 LYN LYSMD1 LYSMD2 M6PR MACF1 MACIR MADD MAF1 MAFK MAGEB6 MAGED2 MAGI3 MAK16 MAML1 MAML3 MAP1A MAP1B MAP1S MAP2 MAP2K2 MAP2K7 MAP3K1 MAP3K11 MAP3K2 MAP3K20 MAP3K21 MAP3K4 MAP3K5 MAP3K7 MAP3K9 MAP4 MAP4K2 MAP4K4 MAP4K5 MAP7 MAP7D1 MAP7D3 MAP9 MAPK1 MAPK13 MAPK14 MAPK1IP1L MAPK3 MAPKAP1 MAPRE1 MARCKS MARCKSL1 MARF1 MARK2 MARK3 MARS1 MARVELD2 MAST2 MAST4 MATR3 MAVS MB21D2 MBD1 MBD2 MCAM MCM2 MCM3 MCM3AP MCM4 MCM6 MCM7 MCMBP MCRIP1 MCRIP2 MDC1 MDFIC MDN1 MEAF6 MEAK7 MECOM MECP2 MED1 MED12 MED13 MED13L MED14 MED19 MEF2A MEF2D MELK MEPCE MET METTL21C METTL22 METTL3 MEX3D MFAP1 MGA MGRN1 MIA2 MIA3 MICAL3 MICALL1 MICALL2 MIDEAS MIEF1 MIER1 MIGA2 MIIP MINK1 MIOS MIS18BP1 MISP MKI67 MKNK1 MLF2 MLH1 MLPH MOCOS MON1A MON1B MORC2 MORC3 MOSPD2 MOV10 MPDZ MPHOSPH10 MPHOSPH6 MPHOSPH8 MPLKIP MPRIP MPZL1 MPZL2 MRE11 MREG MRGBP MRTFA MRTFB MSH6 MSL2 MSL3 MSN MTA1 MTA2 MTBP MTCH1 MTCL1 MTDH MTFR1 MTFR1L MTM1 MTMR1 MTMR12 MTMR2 MTMR3 MTMR6 MTOR MTRES1 MTSS2 MTX3 MUS81 MVD MYBBP1A MYBL2 MYC MYCBP2 MYH14 MYH16 MYH9 MYO10 MYO18A MYO1B MYO6 MYO9B MYOF N4BP1 NAA10 NAA15 NAB1 NAB2 NACA NACA2 NADK NAF1 NAGK NAP1L4 NASP NAT10 NAV1 NAV2 NAV3 NBAS NBEAL2 NBN NCAPD2 NCAPD3 NCAPG NCAPH NCAPH2 NCBP1 NCBP3 NCF2 NCK1 NCK2 NCKAP5L NCOA3 NCOA5 NCOA6 NCOA7 NCOR1 NCOR2 NDC1 NDE1 NDRG1 NDRG2 NDRG3 NECTIN2 NEDD1 NEDD4L NEK1 NEK4 NEK9 NELFA NELFB NELFE NEMF NES NET1 NEURL4 NEXN NF1 NFATC2 NFATC2IP NFATC3 NFE2L2 NFIA NFIB NFIC NFIL3 NFIX NFKB1 NFRKB NGDN NHERF1 NHS NHSL1 NHSL3 NIBAN2 NIFK NIPBL NKAP NKTR NLRP2 NMD3 NME1 NMI NMNAT1 NMT1 NOAZFP NOB1 NOC2L NOL12 NOL6 NOL8 NOLC1 NONO NOP14 NOP2 NOP56 NOP58 NOS1AP NOSIP NOTCH2 NPM1 NR2C1 NR2C2 NR2F6 NR3C1 NRBF2 NRBP1 NRCAM NRDC NSD1 NSD2 NSD3 NSFL1C NSRP1 NSUN2 NSUN4 NUAK1 NUCKS1 NUCLEOLIN NUDC NUFIP2 NUMA1 NUMB NUP107 NUP133 NUP153 NUP188 NUP205 NUP210 NUP214 NUP35 NUP50 NUP88 NUP98 NUSAP1 OBI1 OCIAD1 OCLN OFD1 OGA OGFR OPHN1 OPTN ORAI1 ORC2 OSBP OSBPL10 OSBPL11 OSBPL1A OSBPL3 OSBPL7 OSBPL8 OSBPL9 OSER1 OSMR OSTF1 OTUB1 OTUD3 OTUD4 OTUD5 OVOL2 PA2G4 PABIR1 PABIR2 PABPN1 PACS1 PACSIN3 PAFAH1B2 PAGR1 PAICS PAIP1 PAK1 PAK2 PAK4 PALD1 PALLD PALM2AKAP2 PALM3 PALS1 PANK2 PAPOLG PARD3 PARD6B PARG PARN PARP2 PARP4 PATJ PATL1 PAWR PAXBP1 PAXX PBRM1 PBX2 PCBP1 PCBP2 PCDH1 PCDH7 PCF11 PCIF1 PCM1 PCNP PCNT PCNX1 PCNX3 PCYT1A PDAP1 PDCD4 PDCL PDE8A PDIA6 PDLIM1 PDLIM2 PDLIM4 PDLIM5 PDS5A PDS5B PDXDC1 PDZD2 PEA15 PEAK1 PELP1 PER2 PEX1 PEX14 PEX19 PFAS PFKFB2 PFKFB3 PFKP PFN1 PGM2 PGM2L1 PGM3 PGRMC1 PGRMC2 PHACTR4 PHAX PHC1 PHC2 PHC3 PHF10 PHF12 PHF14 PHF2 PHF3 PHF6 PHF8 PHIP PHKA2 PHKB PHLDB1 PHLDB2 PHRF1 PI4K2A PI4K2B PI4KB PIAS1 PIEZO1 PIK3C2A PIK3R4 PIKFYVE PIMREG PITPNM3 PJA1 PJA2 PKM PKN1 PKN2 PKP2 PKP3 PKP4 PLA2G4A PLCB3 PLCG1 PLCL2 PLEC PLEKHA1 PLEKHA3 PLEKHA5 PLEKHA6 PLEKHF1 PLEKHG2 PLEKHG3 PLEKHG6 PLIN3 PLPP6 PML PMS2 PNISR PNN POC5 PODXL POGZ POLA2 POLR1A POLR1F POLR1G POLR2A POLR3E POM121 POM121C POP1 PPA2 PPAN PPFIA1 PPFIBP1 PPHLN1 PPID PPIG PPIP5K2 PPL PPM1G PPM1H PPP1R10 PPP1R11 PPP1R12A PPP1R12C PPP1R13B PPP1R13L PPP1R14B PPP1R18 PPP1R2 PPP1R35 PPP1R7 PPP2R3A PPP4R2 PPP6R1 PPP6R3 PRAG1 PRCC PRDM10 PRDM2 PRICKLE2 PRKAB1 PRKAB2 PRKACA PRKACB PRKAR1A PRKAR1B PRKAR2A PRKCD PRKCG PRKD2 PRKD3 PRKDC PRKRA PROM2 PROSER1 PROSER2 PRP4K PRPF31 PRPF38A PRPF38B PRPF40A PRPF40B PRPF6 PRR11 PRR12 PRR14L PRRC2A PRRC2B PRRC2C PSD3 PSD4 PSEN1 PSIP1 PSMA5 PSMC3 PSMD1 PSMD11 PSMD2 PSMD4 PSPC1 PTDSS2 PTGES3 PTK2 PTMA PTMS PTPN1 PTPN12 PTPN13 PTPN14 PTPN2 PTPN23 PTPN3 PTPRM PUM1 PUM2 PURB PUS1 PWP1 PWWP2A PXN PYCR2 PYGO2 QSER1 QSOX2 R3HDM1 R3HDM2 RAB11B RAB11FIP1 RAB11FIP5 RAB12 RAB1B RAB34 RAB3GAP1 RAB3GAP2 RAB3IL1 RAB3IP RAB6A RABEP1 RABGAP1 RABL6 RACGAP1 RAD18 RAD21 RAD23A RAD23B RAD51AP1 RAD9A RAF1 RAI1 RAI14 RALBP1 RALGAPA1 RALGAPA2 RALGPS2 RALY RANBP1 RANBP10 RANBP2 RANBP3 RANBP9 RANGAP1 RAP1GAP RAPGEF1 RAPGEF6 RAPH1 RASAL2 RAVER1 RB1 RB1CC1 RBBP6 RBBP7 RBBP8 RBBP8NL RBL1 RBL2 RBM10 RBM12 RBM12B RBM14 RBM15 RBM15B RBM17 RBM23 RBM25 RBM33 RBM34 RBM39 RBM4 RBM5 RBM6 RBM7 RBM8A RBMS2 RBMX RBPJ RBSN RC3H2 RCAN3 RCC1 RCOR1 RECQL5 REEP3 REEP4 RELA RELCH RELL1 REPIN1 REPS1 RER1 RERE RETREG2 RETREG3 REXO4 RFC1 RFFL RFX1 RFX5 RFX7 RGS12 RGS3 RHBDF1 RHBDF2 RIC1 RIC8A RICTOR RIF1 RIN1 RIOK1 RIOK2 RIPK1 RIPK2 RIPOR1 RIPOR3 RLF RLIM RMDN3 RMI1 RNASEH1 RNASEH2C RNF113A RNF139 RNF169 RNF20 RNF213 RNF214 RNF25 RNF31 RNF34 RNF4 RP1L1 RPAP3 RPL15 RPL22L1 RPL23A RPL27 RPLP2 RPP25 RPP30 RPP38 RPRD1A RPRD1B RPRD2 RPS2 RPS20 RPS27 RPS3 RPS3A RPS6 RPS6KA1 RPS6KA3 RPS6KA4 RPS8 RPTOR RPUSD2 RRAS2 RRBP1 RREB1 RRP12 RRP15 RRP1B RRP8 RSF1 RSL1D1 RSPRY1 RSRC2 RTEL1 RTF1 RTKN RTN3 RTN4 RUBCN RUNDC1 RUNX1 RUNX2 S100A13 S100A16 SAAL1 SAC3D1 SACK1B SACK1G SACK1H SAFB SALL2 SAMD1 SAMD4A SAMD4B SAP130 SAP30BP SAPCD2 SART1 SART3 SASH1 SBK3 SCAF1 SCAF11 SCAF4 SCAF8 SCAP SCEL SCFD1 SCNM1 SCRIB SCYL2 SCYL3 SDAD1 SDC1 SDCCAG8 SDE2 SEC16A SEC22B SEC31A SEC61B SEC62 SENP2 SENP3 SENP5 SENP7 SEPTIN2 SEPTIN6 SEPTIN7 SEPTIN9 SERBP1 SERINC3 SET SETD1A SETD1B SETD2 SETD5 SETDB1 SETX SF1 SF3A1 SF3B1 SF3B2 SFN SFPQ SFR1 SFSWAP SGO2 SGPP1 SGTA SH2B1 SH2D3A SH3BP1 SH3BP2 SH3BP4 SH3BP5L SH3D19 SH3KBP1 SH3PXD2A SH3PXD2B SHANK2 SHARPIN SHC1 SHCBP1 SHKBP1 SHROOM1 SHROOM3 SIGIRR SIK2 SIK3 SIN3A SIN3B SIPA1 SIPA1L1 SIPA1L2 SIPA1L3 SIRT1 SIRT2 SKA3 SKIC2 SKP2 SLAIN2 SLC12A7 SLC16A1 SLC16A3 SLC17A5 SLC19A1 SLC1A5 SLC20A1 SLC20A2 SLC23A2 SLC26A2 SLC26A6 SLC29A2 SLC30A1 SLC38A1 SLC38A2 SLC45A4 SLC46A1 SLC4A1AP SLC4A2 SLC4A7 SLC66A2 SLC6A6 SLC7A11 SLC7A5 SLC9A1 SLCO4A1 SLFN13 SLK SLMAP SLTM SLX4 SMAP2 SMARCA1 SMARCA4 SMARCA5 SMARCAD1 SMARCC1 SMARCC2 SMARCD2 SMARCE1 SMC1A SMC4 SMG1 SMG6 SMG7 SMG9 SMIM13 SMN1 SMTN SNAP23 SND1 SNIP1 SNRNP200 SNRNP70 SNRPA1 SNTB2 SNW1 SNX17 SNX29 SON SORBS3 SORT1 SOS1 SOWAHC SOX13 SOX15 SOX9 SP1 SP100 SP110 SPAG1 SPAG9 SPART SPECC1 SPECC1L SPEN SPICE1 SPIN1 SPINDOC SPIRE2 SPP1 SPRED2 SPRY4 SPTAN1 SPTBN1 SPTBN2 SQSTM1 SRC SRCAP SRCIN1 SRFBP1 SRGAP1 SRGAP2 SRPK1 SRPK2 SRRM1 SRRM2 SRRT SRSF1 SRSF10 SRSF11 SRSF6 SRSF9 SSB SSBP3 SSH1 SSH2 SSH3 SSR3 SSRP1 SSX2 STARD13 STAT1 STAU1 STAU2 STIM1 STIM2 STK10 STK11 STK11IP STK3 STK4 STMN1 STRIP1 STRIP2 STRN STRN3 STRN4 STUB1 STX10 STX1A SUB1 SUDS3 SUFU SUGP1 SUGP2 SUGT1 SULT2B1 SUMO1 SUN1 SUN2 SUPT16H SUPT20H SUPT5H SUPT6H SURF2 SURF6 SUV39H1 SUZ12 SVIL SYAP1 SYMPK SYNE2 SYNE4 SYNJ2 SYNRG SYTL4 SZRD1 TAB2 TAB3 TACC1 TACC2 TACC3 TAF1 TAF12 TAF2 TAF3 TAF6L TAF7 TAGLN2 TANC1 TANC2 TANK TAOK1 TAOK3 TASOR TASOR2 TAX1BP1 TBC1D1 TBC1D10A TBC1D10B TBC1D14 TBC1D15 TBC1D16 TBC1D2 TBC1D22A TBC1D23 TBC1D25 TBC1D2B TBC1D30 TBC1D31 TBC1D4 TBC1D5 TBC1D9B TCEA1 TCEAL3 TCEAL4 TCF12 TCF20 TCF25 TCF3 TCOF1 TCP1 TDRD3 TDRD7 TEP1 TERF1 TERF2IP TEX2 TFAP4 TFDP1 TFE3 TFG TFIP11 TFPT TGS1 THOC1 THOC2 THOC5 THRAP3 THUMPD1 TIAM1 TIAM2 TICRR TIMELESS TJAP1 TJP1 TJP2 TJP3 TK1 TLE1 TLE3 TLK1 TLK2 TLN1 TMC5 TMCC1 TMCC3 TMCO1 TMED8 TMEM102 TMEM131 TMEM163 TMEM164 TMEM184B TMEM230 TMEM238 TMEM245 TMEM40 TMEM51 TMEM87A TMEM94 TMF1 TMOD3 TMPO TMSB4X TMX1 TMX2 TMX4 TNFRSF21 TNIK TNIP1 TNIP2 TNK1 TNRC18 TNRC6B TNS3 TNS4 TOE1 TOM1 TOMM20 TOMM22 TOMM34 TOMM70 TONSL TOP1 TOP2A TOP2B TOP6BL TOPBP1 TOPORS TOR1AIP1 TOR1AIP2 TOR4A TOX4 TP53 TP53BP1 TP53BP2 TPD52L2 TPI1 TPMT TPR TPRN TPT1 TPX2 TRA2A TRA2B TRAF3 TRAFD1 TRAM1 TRAPPC12 TRERF1 TRIM16 TRIM24 TRIM25 TRIM28 TRIM32 TRIM33 TRIM37 TRIM47 TRIM56 TRIO TRIP10 TRIP12 TRIT1 TRPT1 TSC2 TSC22D2 TSC22D4 TSLIG2 TSNAX TSPYL2 TSSC4 TTC1 TTC33 TTC7A TTC9 TTF1 TTI1 TTK TTLL12 TTN TTYH3 TUSC2 TUT7 TWF1 TXLNA TXLNG TXNL1 U2AF2 U2SURP UBA1 UBAP2L UBE2E3 UBE2J1 UBE2O UBE2T UBE2Z UBE4B UBL7 UBR4 UBR5 UBXN6 UBXN7 UCHL3 UCK1 UFD1 UHRF1 UIMC1 ULK1 UNC45A UNC93B1 UNG UNK UPF1 UPF2 URGCP URI1 USO1 USP10 USP14 USP15 USP16 USP20 USP24 USP28 USP32 USP33 USP34 USP36 USP39 USP4 USP40 USP42 USP47 USP48 USP5 USP54 USP6NL USP7 USP8 USP9X UTP14A UTP18 UTP20 VAMP4 VANGL1 VAPA VAPB VASP VAT1 VCL VCP VCPIP1 VDAC1 VDAC2 VGLL1 VGLL4 VIM VIPAS39 VIRMA VPS13B VPS13D VPS50 VPS51 VPS8 VRK3 VSIR WAC WAPL WASF2 WASHC2A WASHC2C WASHC4 WASL WBP11 WDCP WDHD1 WDR20 WDR26 WDR3 WDR33 WDR43 WDR44 WDR55 WDR62 WDR7 WDR70 WDR74 WDR75 WDR77 WDTC1 WIPF2 WIPI2 WIZ WNK1 WNK2 WRAP53 WRNIP1 WTAP WWC1 WWTR1 XPC XPO4 XPR1 XRCC1 XRCC4 XRCC6 XRN2 YAP1 YBX1 YBX3 YEATS2 YIPF6 YLPM1 YRDC YTHDC1 YTHDC2 YTHDF1 YTHDF2 YWHAE YWHAZ YY1 ZBED4 ZBED6 ZBTB1 ZBTB10 ZBTB14 ZBTB21 ZBTB3 ZBTB33 ZBTB38 ZBTB40 ZBTB7A ZC3H11A ZC3H12C ZC3H13 ZC3H14 ZC3H18 ZC3H3 ZC3H4 ZC3H7B ZC3H8 ZC3HAV1 ZC3HAV1L ZC3HC1 ZCCHC17 ZCCHC2 ZCCHC8 ZDHHC20 ZDHHC5 ZFAND2B ZFAND5 ZFC3H1 ZFP91 ZFPM1 ZFR ZFYVE16 ZFYVE19 ZFYVE26 ZKSCAN1 ZMYM2 ZMYM3 ZMYM4 ZMYND11 ZMYND8 ZNF106 ZNF142 ZNF148 ZNF174 ZNF185 ZNF280C ZNF281 ZNF318 ZNF326 ZNF385A ZNF395 ZNF444 ZNF446 ZNF451 ZNF462 ZNF512B ZNF532 ZNF579 ZNF592 ZNF609 ZNF639 ZNF644 ZNF655 ZNF687 ZNF691 ZNF768 ZNF787 ZNF800 ZNF853 ZNHIT3 ZNRF2 ZRANB2 ZRANB3 ZRSR2 ZSCAN29 ZSWIM8 ZYX ZZEF1

Column: ADVS-12-2402421-s006.xlsx-2b_libDIA_500cells-Unnamed_1
Genes (1994): AAK1 AASS AATF ABCC1 ABCC2 ABCC3 ABCC4 ABCF1 ABI1 ABL1 ABL2 ABLIM1 ABLIM3 ABRAXAS1 ACACA ACIN1 ACLY ACSS2 ADAM17 ADAM9 ADAR ADD1 ADD3 ADGRL2 ADNP ADSL AEBP2 AFAP1 AFAP1L2 AFDN AFF4 AGFG1 AGGF1 AGPS AHCTF1 AHNAK AHNAK2 AIF1L AJUBA AKAP1 AKAP10 AKAP11 AKAP12 AKAP13 AKAP8 AKIRIN1 AKIRIN2 AKR1B1 AKR1C3 AKT1 AKT1S1 ALDOA ALKBH5 ALS2 AMFR AMOTL2 ANAPC1 ANAPC2 ANAPC4 ANK3 ANKIB1 ANKLE2 ANKRD17 ANKRD27 ANKS6 ANLN ANP32A AP1AR AP3B1 APBA3 APBB2 APC APEH APLF APMAP APOO APTX ARAP1 ARAP3 AREL1 ARFGAP2 ARFGAP3 ARFGEF1 ARFGEF2 ARFGEF3 ARFIP1 ARHGAP1 ARHGAP10 ARHGAP12 ARHGAP17 ARHGAP21 ARHGAP23 ARHGAP29 ARHGAP32 ARHGAP35 ARHGAP39 ARHGAP5 ARHGEF1 ARHGEF10 ARHGEF11 ARHGEF12 ARHGEF16 ARHGEF17 ARHGEF18 ARHGEF2 ARHGEF26 ARHGEF28 ARHGEF35 ARHGEF5 ARID1A ARID3A ARID4B ARK2N ARL6IP4 ARMCX3 ARPC1B ARRB1 ASAP1 ASAP2 ASH1L ASH2L ASMTL ASPSCR1 ATAD1 ATAD2 ATAD2B ATAD5 ATF2 ATF7 ATF7IP ATG16L1 ATG9A ATL2 ATN1 ATP13A1 ATP13A3 ATP2B1 ATP2C1 ATP6V0A2 ATP7A ATR ATRIP ATRX ATXN2 ATXN2L BABAM1 BACC1 BAD BAG3 BAG6 BAHCC1 BAHD1 BAIAP2 BAIAP2L1 BAIAP2L2 BAP1 BAZ1A BAZ1B BAZ2A BBLN BBX BCAR3 BCL2L13 BCL7B BCL7C BCL9 BCL9L BCLAF1 BCR BECN1 BET1 BET1L BICD2 BICDL2 BIN1 BIRC6 BLOC1S3 BLOC1S5 BLTP1 BLTP3B BMP2K BMPR2 BNIP2 BNIP3L BOD1L1 BORCS5 BORCS8 BPTF BRAT1 BRCA1 BRD1 BRD2 BRD3 BRD4 BRD8 BRD9 BRMS1L BRPF1 BRPF3 BRWD3 BSG BTF3 BUB1 BUB1B BUD13 C11orf68 C1orf198 C1orf226 C2CD2 C2CD2L C2CD5 C6orf132 CAAP1 CABIN1 CAD CALD1 CAMK2G CAMKK1 CAMKK2 CAMSAP1 CAMSAP2 CAMSAP3 CANX CAP1 CAPRIN1 CAPZA1 CAPZA2 CARD11 CARHSP1 CARMIL1 CASC3 CASKIN2 CASP8AP2 CAST CAV2 CAVIN1 CBLC CBX1 CBX5 CCAR2 CCDC120 CCDC14 CCDC6 CCDC86 CCDC9 CCDC9B CCM2 CCNE2 CCNK CCNL2 CCNT2 CCNY CCNYL1 CD2AP CD2BP2 CD44 CDC25B CDC25C CDC26 CDC42BPB CDC42EP1 CDC42EP3 CDC42EP4 CDC5L CDCA3 CDCA5 CDCA8 CDCP1 CDH1 CDK12 CDK13 CDK18 CDR2 CDS1 CDS2 CDV3 CDYL CENPC CENPE CENPF CENPN CENPO CEP152 CEP170 CEP170B CEP192 CEP350 CEP41 CEP43 CEP55 CEP76 CERT1 CFL1 CFL2 CGN CHAF1A CHAF1B CHAMP1 CHCHD3 CHD1 CHD3 CHD4 CHD8 CHERP CHLSN CHMP2B CHMP3 CHORDC1 CHTOP CIAPIN1 CIC CIRSR CIT CKAP2 CKAP5 CLASP1 CLASP2 CLASRP CLIP1 CLK1 CLK3 CLK4 CLN3 CLNS1A CLSPN CLUH CMTM4 CMTR1 CNKSR1 CNNM3 CNNM4 CNOT12 CNOT2 CNOT4 COBL COBLL1 COL17A1 COPA COPB2 COPE CPAP CPD CPSF1 CPSF7 CRACDL CREB1 CRK CRTC1 CRTC2 CRYBG1 CRYBG2 CRYBG3 CSNK1D CSRP1 CSTF2 CSTF2T CTDP1 CTDSPL2 CTIF CTNNB1 CTNND1 CTNND2 CTPS1 CTR9 CTTN CTTNBP2NL CUL4A CUL4B CUL9 CUX1 CYBRD1 CYFIP1 DAB2 DAP DAXX DBF4 DBN1 DCAF1 DCAF15 DCAF6 DCAF8 DCBLD1 DCLK1 DCP1A DCUN1D5 DDB2 DDHD1 DDX10 DDX20 DDX21 DDX24 DDX42 DDX46 DDX47 DDX50 DDX51 DDX54 DDX55 DEK DENND1A DENND4A DENND4C DGAT1 DGCR8 DHX16 DIAPH1 DIAPH3 DIDO1 DIP2B DKC1 DLG5 DLGAP4 DLGAP5 DMXL1 DNAAF2 DNAJA1 DNAJB6 DNAJC1 DNAJC19 DNAJC2 DNAJC21 DNAJC5 DNM1L DNMT1 DNPEP DNTTIP2 DOCK10 DOCK5 DOCK7 DOCK9 DOT1L DPF2 DPM1 DSN1 DSP DST DSTN DTD1 DTL DUS3L DVL3 DYNC1H1 DYNC1I2 DYNC1LI1 DYNC1LI2 EAF1 EBAG9 EDC4 EEF1B2 EEF1D EEF2K EEIG1 EFHD2 EFNB1 EFR3A EGFR EHBP1 EHBP1L1 EHD1 EHD4 EHMT2 EI24 EIF2A EIF2S2 EIF3B EIF3G EIF3H EIF3J EIF3K EIF4A3 EIF4B EIF4EBP1 EIF4EBP2 EIF4ENIF1 EIF4G1 EIF4G2 EIF4G3 EIF5 EIF5B EIF6 ELAC2 ELAVL1 ELF1 ELF2 ELF3 ELF4 ELFN2 ELK3 ELK4 ELOVL5 ELSPBP1 EMC4 EMD EML3 EML4 EMSY ENAH ENOX2 ENSA ENTR1 EP300 EPB41L1 EPB41L2 EPHA1 EPHA2 EPHB2 EPN1 EPN2 EPPK1 EPRS1 EPS15 EPS15L1 EPS8 EPS8L1 EPS8L2 ERBB2 ERBB3 ERBIN ERCC5 ERCC6 ERCC6L ERICH1 ERRFI1 ESCO2 ESF1 ESPL1 ESRRA ESS2 ESYT1 ESYT2 ETV3 ETV6 EXOC1 EXOC6B EXOSC9 EXPH5 EYA4 EZH2 FAF1 FAM111A FAM117B FAM120A FAM13A FAM169A FAM193A FAM53B FAM53C FANCI FBXL19 FBXO28 FBXO30 FBXO4 FBXW5 FCHO2 FERMT1 FGD1 FGD3 FGD4 FGD6 FHDC1 FHIP1B FHOD1 FHOD3 FILIP1L FIP1L1 FKBP15 FKBP1A FLCN FLI1 FLII FLNA FLNB FLNC FLOT1 FLYWCH2 FNBP1 FNBP1L FNBP4 FOSL1 FOSL2 FOXC1 FOXJ2 FOXJ3 FOXK1 FOXK2 FRMD4B FRMD6 FRS2 FRYL FTSJ3 FUBP1 FUBP3 FUNDC1 FXR1 FXR2 FYTTD1 G3BP1 GAB2 GAPVD1 GAS2L1 GATA3 GATAD2A GATAD2B GBF1 GEMIN5 GFPT1 GFPT2 GHDC GID8 GIGYF2 GINS2 GIPC1 GIT1 GLCCI1 GLE1 GLI4 GMNN GNL1 GOLGA4 GOLGA5 GOLGB1 GORASP2 GPAT3 GPATCH8 GPBP1L1 GPHN GPN1 GPRC5B GPS1 GRHL1 GRIP1 GRWD1 GSE1 GSK3A GSK3B GSTP1 GTF2F1 GTF2I GTF3C1 GTF3C2 GTF3C3 GTF3C4 GTF3C6 GTPBP1 GTSE1 GZF1 H1-2 H1-3 H1-4 H1-5 HACD3 HARS2 HASPIN HAUS6 HCFC1 HDAC1 HDAC2 HDAC4 HDAC7 HDGF HDGFL2 HDLBP HEATR6 HECTD1 HELZ HERC1 HERC2 HID1 HIRIP3 HIVEP1 HJURP HLTF HMGA1 HMGXB4 HNRNPA1 HNRNPA2B1 HNRNPA3 HNRNPC HNRNPCL1 HNRNPF HNRNPH1 HNRNPK HNRNPLL HNRNPR HNRNPU HNRNPUL1 HNRNPUL2 HOXA3 HP1BP3 HPS4 HPS5 HRH1 HS1BP3 HSD17B4 HSF1 HSP90AA1 HSP90AB1 HSP90B1 HSPA4 HSPA8 HSPB1 HSPH1 HTATSF1 HTT HUWE1 IBTK ICE1 ICE2 IFI16 IFT38 IGF2BP2 IGF2R IL1A IL1RAP ILF3 ILKAP INAVA INCENP INF2 INPP4B INPP5F INPPL1 INTS1 INTS10 INTS3 IQGAP1 IQGAP3 IRF2BP1 IRF2BP2 IRF2BPL IRF6 IRS1 IRS2 ITCH ITGA2 ITGB4 ITPR3 ITPRID2 ITSN1 IVNS1ABP IWS1 JADE3 JARID2 JCAD JMJD1C JPH2 JPT1 JPT2 JUN JUNB KANK1 KAT6A KAT7 KATNIP KCMF1 KDF1 KDM1A KDM2A KDM2B KDM3A KDM3B KDM4A KDM5C KHSRP KIAA0930 KIAA1143 KIAA1217 KIAA1671 KIF13A KIF13B KIF18B KIF20A KIF21A KIF23 KIF4A KIF5B KIF7 KIFC1 KLC1 KLC2 KLC3 KLF3 KLF4 KMT2A KMT2B KMT2C KMT2D KPNA2 KPNA3 KPNA4 KRI1 KRR1 KRT13 KRT18 KRT19 KRT5 KRT6A KRT6C KRT7 KRT8 KRT80 KSR1 KTN1 L3MBTL2 L3MBTL3 LAD1 LAMTOR1 LARP1 LARP1B LARP4 LARP4B LARP6 LARP7 LAS1L LASP1 LATS1 LAYN LCP1 LEMD3 LEO1 LIG1 LIG3 LIMA1 LIMCH1 LIMD1 LIN9 LMNA LMNB1 LMNB2 LMO7 LMTK2 LNPK LPCAT2 LPIN1 LPIN2 LPIN3 LPXN LRATD2 LRBA LRCH1 LRCH4 LRRC41 LRRC47 LRRC8A LRRFIP1 LRRFIP2 LRWD1 LSM14A LSR LUZP1 LYN LYSMD2 M6PR MACF1 MACIR MADD MAF1 MAGEB6 MAML1 MAP1A MAP1B MAP1S MAP2 MAP2K2 MAP3K1 MAP3K11 MAP3K2 MAP3K20 MAP3K4 MAP3K7 MAP4 MAP4K4 MAP4K5 MAP7 MAP7D1 MAP7D3 MAP9 MAPK1 MAPK13 MAPK1IP1L MAPKAP1 MAPRE1 MARCKS MARCKSL1 MARK2 MARK3 MARS1 MARVELD2 MAST2 MAST4 MASTL MATR3 MAVS MB21D2 MBD1 MBD2 MCAM MCM2 MCM3 MCM3AP MCM4 MCM6 MCM7 MCMBP MCRIP1 MCRIP2 MDC1 MDFIC MDN1 MEAF6 MECOM MECP2 MED1 MED13 MED13L MED14 MEF2D MELK MEPCE MET METTL22 METTL3 MEX3D MFAP1 MGA MGRN1 MIA2 MIA3 MIB2 MICAL3 MICALL1 MICALL2 MIDEAS MIEF1 MIER1 MIGA2 MIIP MINK1 MIOS MIS18BP1 MISP MKI67 MKNK1 MLF2 MLH1 MLPH MOCOS MON1A MON1B MORC2 MOSPD2 MOV10 MPDZ MPHOSPH10 MPHOSPH6 MPHOSPH8 MPLKIP MPRIP MPZL1 MPZL2 MRE11 MREG MRTFA MRTFB MSH6 MSL3 MSN MTA1 MTCH1 MTCL1 MTDH MTFR1 MTFR1L MTMR1 MTMR12 MTMR2 MTMR3 MTOR MTRES1 MUS81 MYBBP1A MYBL2 MYC MYCBP2 MYH14 MYH9 MYO10 MYO18A MYO6 MYO9B MYOF N4BP1 NAA10 NAA15 NACA NACA2 NADK NAF1 NAGK NAP1L4 NASP NAT10 NAV1 NAV3 NAXD NBEAL2 NBN NCAPD2 NCAPD3 NCAPG NCAPH NCAPH2 NCBP1 NCBP3 NCK1 NCK2 NCOA3 NCOA5 NCOA6 NCOR1 NCOR2 NDE1 NDRG1 NDRG2 NDRG3 NEDD4L NEK1 NEK9 NELFA NELFB NELFE NEMF NES NEURL4 NEXN NF1 NFATC2 NFATC2IP NFATC3 NFIB NFIC NFIL3 NFIX NFKB1 NFRKB NGDN NHERF1 NHS NHSL1 NHSL3 NIBAN2 NIFK NIPBL NKAP NKTR NMD3 NME1 NMNAT1 NMT1 NOAZFP NOB1 NOC2L NOL12 NOL8 NOLC1 NONO NOP14 NOP2 NOP56 NOP58 NOTCH2 NPM1 NR2C1 NR2C2 NR3C1 NRBF2 NRBP1 NRCAM NRDC NSD1 NSD2 NSD3 NSFL1C NSRP1 NSUN2 NUAK1 NUCKS1 NUDC NUFIP2 NUMA1 NUP107 NUP153 NUP188 NUP205 NUP214 NUP35 NUP50 NUP98 NUSAP1 OCLN OFD1 OGFR OPHN1 OPTN ORAI1 OSBP OSBPL10 OSBPL11 OSBPL1A OSBPL3 OSBPL8 OSBPL9 OSMR OTUB1 OTUD3 OTUD4 OTUD5 OVOL2 PA2G4 PABIR1 PABIR2 PABPN1 PACS1 PACSIN2 PACSIN3 PAFAH1B2 PAGR1 PAICS PAK1 PAK2 PAK4 PALLD PALM2AKAP2 PALM3 PALS1 PANK2 PARD3 PARD6B PARG PARN PATJ PATL1 PAXBP1 PAXX PBRM1 PBX2 PCBP1 PCBP2 PCDH1 PCF11 PCIF1 PCM1 PCNP PCNT PCNX1 PCNX3 PCYT1A PDAP1 PDCD4 PDCL PDE8A PDIA6 PDLIM1 PDLIM2 PDLIM4 PDLIM5 PDS5A PDS5B PDXDC1 PDZD8 PEA15 PEAK1 PELP1 PEX1 PEX14 PEX19 PFAS PFKFB2 PFKFB3 PFKP PGM3 PGRMC1 PGRMC2 PHACTR2 PHACTR4 PHC2 PHC3 PHF10 PHF14 PHF2 PHF3 PHF6 PHF8 PHIP PHKA2 PHKB PHLDB1 PHLDB2 PHRF1 PI4K2A PI4K2B PI4KA PI4KB PIAS1 PIEZO1 PIK3R4 PIKFYVE PIMREG PITPNM3 PJA1 PKM PKN1 PKN2 PKP2 PKP3 PLCB3 PLCG1 PLEC PLEKHA1 PLEKHA3 PLEKHA5 PLEKHA6 PLEKHF1 PLEKHG3 PLEKHG6 PLIN3 PLPP6 PML PMS2 PNISR PNN PODXL POGZ POLA2 POLR1F POLR1G POLR2A POLR3E POP1 PPA2 PPAN PPFIA1 PPFIBP1 PPHLN1 PPIP5K2 PPL PPM1E PPM1G PPM1H PPP1R12A PPP1R12C PPP1R13B PPP1R13L PPP1R18 PPP1R2 PPP1R7 PPP2R3A PPP4R2 PPP4R3B PPP6R1 PPP6R3 PRAG1 PRCC PRDM10 PRDM2 PRICKLE2 PRKAB1 PRKACA PRKACB PRKAR1A PRKAR1B PRKAR2A PRKCD PRKD2 PRKDC PRKRA PROM2 PROSER1 PROSER2 PRP4K PRPF31 PRPF38B PRPF40A PRPF40B PRR14L PRR5 PRRC2A PRRC2B PRRC2C PSD3 PSD4 PSEN1 PSIP1 PSMA5 PSMC3 PSMD1 PSMD11 PSMD2 PSMD4 PSPC1 PTDSS2 PTGES3 PTK2 PTMA PTMS PTPN1 PTPN12 PTPN14 PTPN2 PTPN23 PTPN3 PUM1 PUM2 PURB PUS1 PWP1 PWWP2A PXN PYGO2 QSER1 R3HDM1 RAB11FIP1 RAB11FIP5 RAB12 RAB1B RAB3GAP1 RAB3IP RAB6A RABEP1 RABGAP1 RABGAP1L RABL6 RACGAP1 RAD18 RAD21 RAD23A RAD23B RAD9A RAF1 RAI1 RAI14 RALBP1 RALGAPA1 RALGAPA2 RALGPS2 RALY RANBP1 RANBP10 RANBP2 RANBP3 RANBP9 RANGAP1 RAP1GAP RAPGEF1 RAPGEF6 RAPH1 RASAL2 RAVER1 RB1 RB1CC1 RBBP6 RBBP7 RBBP8 RBBP8NL RBL1 RBL2 RBM10 RBM12 RBM12B RBM14 RBM15 RBM15B RBM17 RBM23 RBM25 RBM33 RBM34 RBM39 RBM5 RBM6 RBM7 RBM8A RBMX RC3H2 RCC1 RCOR1 REEP3 REEP4 RELCH RELL1 REPIN1 REPS1 RER1 RERE RETREG2 RETREG3 RFC1 RFX1 RGS3 RHBDF1 RHBDF2 RIC1 RIC8A RICTOR RIF1 RIN1 RIOK1 RIOK2 RIPK1 RIPK2 RIPOR1 RIPOR3 RLF RLIM RMDN3 RMI1 RNASEH2C RNF113A RNF139 RNF169 RNF20 RNF213 RNF214 RNF25 RNF4 RPAP3 RPL22L1 RPL23A RPLP2 RPP30 RPP38 RPRD1B RPRD2 RPS2 RPS20 RPS27 RPS3 RPS3A RPS6 RPS6KA1 RPS6KA3 RPS6KA4 RPTOR RPUSD2 RRBP1 RREB1 RRP12 RRP15 RRP1B RSF1 RSL1D1 RSRC2 RTF1 RTKN RTN3 RTN4 RUBCN RUNX1 RUNX2 S100A13 S100A16 SAAL1 SAC3D1 SACK1B SACK1G SACK1H SAFB SALL2 SAMD4A SAMD4B SAP130 SAP30BP SAPCD2 SART1 SBK3 SCAF1 SCAF11 SCAF4 SCAF8 SCEL SCFD1 SCRIB SCYL2 SDAD1 SDE2 SEC16A SEC22B SEC31A SEC61B SEC62 SENP2 SENP3 SENP7 SEPTIN2 SEPTIN7 SEPTIN9 SERBP1 SETD1A SETD2 SETD5 SETDB1 SF1 SF3A1 SF3B1 SF3B2 SFR1 SGO2 SGPP1 SGTA SH2B1 SH2D3A SH3BP1 SH3BP2 SH3BP4 SH3BP5L SH3D19 SH3KBP1 SH3PXD2A SH3PXD2B SHANK2 SHARPIN SHC1 SHCBP1 SHKBP1 SHROOM1 SHROOM3 SIGIRR SIK2 SIK3 SIN3A SIPA1 SIPA1L1 SIPA1L3 SIRT1 SIRT2 SKA3 SKIC2 SKP2 SLAIN2 SLC12A7 SLC12A8 SLC16A1 SLC16A3 SLC19A1 SLC1A5 SLC20A1 SLC20A2 SLC23A2 SLC26A2 SLC26A6 SLC29A2 SLC30A1 SLC35F2 SLC38A1 SLC46A1 SLC4A1AP SLC4A2 SLC4A7 SLC66A2 SLC7A5 SLC9A1 SLCO4A1 SLK SLMAP SLTM SLX4 SMAGP SMAP2 SMARCA4 SMARCA5 SMARCAD1 SMARCC1 SMARCC2 SMARCE1 SMC1A SMC4 SMG1 SMG6 SMG7 SMG9 SMIM13 SMTN SNAP23 SND1 SNIP1 SNRNP200 SNRNP70 SNTB2 SNW1 SNX17 SNX29 SON SORT1 SOS1 SOWAHC SOX13 SOX15 SOX9 SP1 SP100 SP110 SP140L SPAG1 SPAG5 SPAG9 SPECC1 SPECC1L SPEN SPICE1 SPINDOC SPP1 SPRED2 SPRY4 SPTAN1 SPTBN1 SPTBN2 SQSTM1 SRC SRCAP SRCIN1 SRFBP1 SRGAP1 SRPK1 SRRM1 SRRM2 SRRT SRSF1 SRSF10 SRSF11 SRSF6 SRSF9 SSB SSBP3 SSH1 SSH2 SSH3 SSR3 SSRP1 STARD3NL STAU1 STAU2 STIM1 STIM2 STK10 STK11IP STK3 STK4 STMN1 STRIP1 STRIP2 STRN STRN3 STRN4 STUB1 STX10 STX1A SUB1 SUDS3 SUFU SUGT1 SULT2B1 SUMO1 SUN1 SUN2 SUPT20H SUPT5H SUPT6H SURF2 SURF6 SUZ12 SVIL SYAP1 SYMPK SYNE2 SYNE4 SYNJ2 SYNRG SYTL4 SZRD1 TAB2 TAB3 TACC1 TACC2 TACC3 TAF1 TAF12 TAF2 TAF7 TAGLN2 TANC1 TANC2 TAOK3 TASOR2 TBC1D10B TBC1D14 TBC1D15 TBC1D16 TBC1D2 TBC1D22A TBC1D25 TBC1D2B TBC1D4 TBC1D5 TBC1D9B TCEA1 TCEAL3 TCEAL4 TCF12 TCF20 TCF25 TCOF1 TCP1 TERF2IP TEX2 TFAP4 TFDP1 TFG TFIP11 TFPT THOC1 THOC2 THOC5 THRAP3 THUMPD1 TIAM1 TIMELESS TJAP1 TJP1 TJP2 TJP3 TLE1 TLE3 TLK1 TLN1 TMCC1 TMCC3 TMCO1 TMED8 TMEM131 TMEM163 TMEM184B TMEM230 TMEM238 TMEM245 TMEM40 TMEM51 TMEM87A TMEM9 TMEM94 TMF1 TMPO TMSB4X TMX1 TMX2 TMX4 TNFRSF21 TNIK TNIP1 TNK1 TNRC18 TNRC6B TNS3 TNS4 TOE1 TOM1 TOMM20 TOMM34 TOMM70 TOP1 TOP2A TOP2B TOPBP1 TOPORS TOR1AIP1 TOR1AIP2 TOX4 TP53 TP53BP1 TP53BP2 TPD52L2 TPI1 TPMT TPR TPRN TPT1 TPX2 TRA2A TRA2B TRAF3 TRAFD1 TRAPPC12 TRERF1 TRIM24 TRIM25 TRIM28 TRIM47 TRIM56 TRIO TRIP10 TRIP12 TRIT1 TRPT1 TSC2 TSC22D2 TSC22D4 TSLIG2 TTC1 TTC33 TTC7A TTC9 TTLL12 TUT7 TWF1 TXLNA TXLNG TXNL1 U2AF2 U2SURP UBA1 UBAP2L UBE2E3 UBE2J1 UBE2O UBE2Z UBE4B UBL7 UBR4 UBR5 UBXN7 UCHL3 UCK1 UFD1 UHRF1 UIMC1 ULK1 UNC45A UNC93B1 UNG UPF1 UPF2 URI1 USO1 USP10 USP14 USP15 USP16 USP20 USP24 USP34 USP36 USP4 USP40 USP42 USP47 USP48 USP5 USP54 USP6NL USP7 USP8 USP9X UTP14A UTP18 UTP20 VANGL1 VAPA VAPB VASP VAV2 VCL VCPIP1 VDAC1 VDAC2 VGLL1 VGLL4 VIM VIPAS39 VIRMA VPS13D VPS50 VPS51 VPS8 VRK3 VSIR WAC WAPL WASF2 WASHC2A WASHC4 WBP11 WDHD1 WDR20 WDR26 WDR3 WDR33 WDR43 WDR44 WDR55 WDR62 WDR70 WDR74 WDR75 WDTC1 WIPF2 WIPI2 WIZ WNK1 WNK2 WRAP53 WRNIP1 WTAP WWC1 WWTR1 XPC XPO4 XRCC1 XRCC4 XRCC6 XRN2 YAP1 YBX1 YBX3 YEATS2 YIPF6 YLPM1 YRDC YTHDC1 YTHDC2 YTHDF1 YTHDF2 YWHAZ ZBED6 ZBTB1 ZBTB10 ZBTB21 ZBTB3 ZBTB33 ZBTB38 ZBTB40 ZBTB7A ZC3H11A ZC3H13 ZC3H14 ZC3H18 ZC3H3 ZC3H4 ZC3H7B ZC3HAV1 ZC3HAV1L ZC3HC1 ZCCHC17 ZCCHC2 ZCCHC8 ZDHHC5 ZFAND5 ZFC3H1 ZFP91 ZFPM1 ZFR ZFYVE16 ZFYVE19 ZMYM3 ZMYM4 ZMYND8 ZNF106 ZNF148 ZNF185 ZNF280C ZNF281 ZNF318 ZNF326 ZNF385A ZNF395 ZNF444 ZNF446 ZNF512B ZNF579 ZNF592 ZNF609 ZNF639 ZNF655 ZNF687 ZNF768 ZNF777 ZNF787 ZNF800 ZNF827 ZNHIT3 ZNRF2 ZRANB2 ZRANB3 ZSWIM8 ZYX ZZEF1
